Paper: PMC8369308
Source: Rummagene, which extracts columns of genes from supplementary tables. Genes are given as human symbols even where the study used another organism, and not in the table's order.

Column: mmc1.docx-0-Human
Caption: Supplemental Materials
Genes (7): ADIPOQ, AGPAT2, CEBPA, FABP4, LEP, PLIN1, SLC2A4
